Paper: PMC12519202
Gene lists read by software from the paper's tables and supplementary files (Rummagene). Names were converted to human gene symbols, whatever the organism studied; row order is not kept.

Column: pnas.2426917122.sapp.pdf-7-Target_gene
Genes (5): FAM167A, UBC, HPRT1, ACTB, CDC42BPB

Column: pnas.2426917122.sd01.xlsx-SI_Dataset_1-Unnamed_2
Genes (68): DSP, CEP55, FAU, NOP56, PCM1, MYBBP1A, POTEE, RPL37, TXNL1, TUBA3D, ABCF1, NIFK, KRT15, RSBN1L, POTEF, FAM167A, KRT24, AP3D1, CDC42BPB, H3C1, ALB, UBC, RPL15, ACTC1, TMA16, ACTG1, TUBA3C, RBMX2, POTEI, ACTA1, POTEJ, H3-4, NOC3L, LLPH, ACTA2, KRT13, ALMS1, KRT7, H3C15, TOP1, UBB, RPL28, ACTB, TAF3, WASHC5, NSA2, NACA, KRT79, H3-5, EIF4B, TUBA3E, HSPA5, CDC42BPA, MRPL34, DCD, ACTG2, CEP131, H2BC1, UBA52, SLIT2, AURKAIP1, KRT3, KRT75, TJP2, H3-3A, KRT76, TPR, RPS27A

Column: pnas.2426917122.sd01.xlsx-SI_Dataset_1-Unnamed_5
Genes (26): MDH2, RPS29, CDC42BPB, H1-10, MDK, CEP55, RPL7, RPL32, HMGB1, VCP, FAM167A, TPI1, GPATCH4, CDC42BPA, WASHC5, RPL3, ALDH18A1, RPL31, PDIA4, ENO2, SREK1IP1, NQO1, PRDX4, ATP5F1B, PEBP1, CSE1L

Column: pnas.2426917122.sd01.xlsx-SI_Dataset_1-Unnamed_8
Genes (968): TBC1D15, RPS5, RGPD8, ARMCX3, DNAAF5, NDUFAF4, TAMM41, RPS24, MTCH1, MMS19, BUB3, ALDH18A1, HEATR6, SIPA1L2, CNBP, COX7A2, ATP1A3, PRKAR1B, CDC42EP1, SDF4, ARCN1, CCDC138, EEF2, BTAF1, UBA52, STK3, TMEM165, HM13, UBAC2, ZNF507, DNAJA1, ALG1, MAPRE2, CNKSR3, FAR1, CTNND1, RHOT2, PPP2R1B, SHROOM1, CAND2, ATP2C1, PPP6R3, WDR19, ATAD1, CCT6A, FIRRM, TELO2, CDC25C, PPIB, EI24, PJA1, FARP2, VPS4A, ISYNA1, PCNA, BZW1, ERGIC1, NUP155, ZYG11A, RANBP6, H2AC6, CSNK1A1, INTS3, IPO5, FAAP100, HDAC2, RPS3A, PPM1G, ARL10, MZT2B, TIMM23, SLC25A33, HSP90AB1, DNAJB2, OXA1L, HMOX1, PYCR2, NCAPD3, CALU, IQSEC1, COPA, NAP1L1, RUVBL1, HEATR1, BCAS2, RCE1, NDUFS7, NEK9, BSG, CDC42BPG, EXOC3, MAEA, UQCRC2, ARL1, AKAP8L, VDAC2, PMF1, ADCK1, SLC2A1, RNF20, MDN1, CSNK1D, ATP6V1A, YWHAZ, TBCD, DRG1, ATP1A1, DSC3, SLC25A19, SLC25A22, RPS27L, TUBA4B, YWHAH, HUWE1, SEC16A, ARFGEF3, RPL18A, PDLIM5, C6orf120, IDH3B, SYNRG, GANAB, EXOC1, DTNA, PRPF19, CNP, DPM1, RPL11, MLST8, ATP12A, ALDH3A2, ATAD3B, NTPCR, EIF4A1, RBBP4, TRIM28, RRM2, NDUFS3, RPL27, DNAJB12, NDUFS8, ZWILCH, TSC2, SEC24C, TNPO3, SUCLG1, ZW10, NUP160, TRAFD1, COXFA4, TOMM22, ECPAS, DPH1, GLUD2, MAIP1, ATAD3C, RAB1B, EIF2B5, PFKL, USP9Y, BAG5, THADA, MSH2, CDC73, NT5DC2, DRG2, CIAO1, NEK7, TOMM20, FIGNL1, FASTKD5, SNAP47, WDR75, SLC39A14, YIF1B, USP22, GTF2H2, TIMM50, TMTC3, CCT2, UQCRFS1, OAT, NUP107, SFXN3, HSP90AA1, EIF2S3, EXOC5, ACADSB, GPRASP2, AARS2, IGHMBP2, THEM6, SLC25A18, HADHB, PRPF39, RNF40, XRCC6, MTPAP, HAUS4, HNRNPK, ARHGEF2, HLA-G, HTRA2, CLGN, H2BC14, TUBGCP3, SCAMP3, RBBP7, SFN, LRWD1, RPN2, ZNG1A, DDOST, TK1, CEP44, PJA2, SH3BP4, SPNS1, COMMD8, PPP6R1, ATP5F1C, SMC2, HSPB1, RPL18, MFN2, NDUFA13, NCAPD2, PPP3CC, H2BC9, AKAP11, PRDX1, ELP1, SSRP1, PTPN14, SLC16A1, SLC27A4, TGFBRAP1, SLC25A10, ARFGEF2, CWC25, VPS4B, FDFT1, KDELR2, ERLIN1, PPP1CA, MKRN2, PSMC4, UTRN, SORT1, H2BC13, DDX3X, AIFM1, LRRC59, SEC11A, NAT14, DNAJA2, HSPA5, PKM, DDB1, ERGIC2, ERAP1, PSMC2, PSMB4, SLFN11, RAB15, ANAPC1, TCF25, SLC1A3, NDUFA9, PYCR1, RGPD3, HSPA9, UBR5, PSMA4, VDAC3, MCM7, ATP1A4, PDHB, HAT1, ESYT1, RPS18, ATP6V1H, TCP1, MRFAP1, MLF2, SMCR8, RPS14, NUP85, TECR, TTC27, ILF2, TUBG2, NUBP2, C3orf38, CRYBG3, HEATR3, CCZ1B, POLR2C, ETFA, H2BC17, DNAJB6, KPNA2, LDHA, IFT172, VPS33A, USP27X, RP9, TRIM37, NDUFA10, RPS9, PASK, SFXN4, SPC24, CCT6B, EIF2B3, DNA2, CDK2, CCDC88A, GGCX, YWHAB, UBE3C, YWHAQ, CPT1A, POLD3, SLC25A15, ERLIN2, CLPB, PICK1, SKIC8, STIL, SAMHD1, XPO4, PRKAR1A, FASN, C5orf15, TDRKH, H2BC15, NARS2, RPS27A, HNRNPH2, NUP205, IFFO1, ATP5PB, NUBPL, PPP2R1A, CEP170, OBI1, CDK1, TRAF2, ATM, USP11, H2BC3, CCT8, NCLN, ARF3, TIMM29, ACACA, SV2A, ANK3, VTI1B, RAF1, MYL6, RAB3A, RPLP2, GPAT4, TIMMDC1, PSMC3, SKP1, RGPD4, ATP2A1, RAB35, ATP2B1, IQGAP3, CYC1, RAB32, INTS11, TMPO, PCBP2, NUF2, AFG3L2, CYFIP1, UQCR10, H2BC11, PPAT, ARAF, PPP1CB, MSH6, CDC42BPB, HSPD1, EIF3L, H2AC4, H2BC18, MASTL, EDC3, TAP2, COMMD3, POLR2G, FBLN1, HSPA8, MAGED4, LIMS1, RPL4, QPCTL, BRIP1, PSMB5, PGRMC1, PSMD10, ACADM, KRT8, PSD3, SMPD4, ABCB7, YWHAG, NF1, RNGTT, SMC4, MIS12, TUBGCP5, RGPD5, POTEJ, HGH1, NDUFB4, HSPA6, GTF3C3, DYNC1H1, GEMIN4, TIMM44, RARS2, PSMD2, RPL14, PELO, RPL23A, MTO1, CCZ1, H2AC25, DNAJC10, AAAS, ATP5MG, CDK18, COQ5, EXOC6, PCBP3, PSMD11, PIK3R4, C1QBP, IARS2, NUP93, ERAL1, ACOT8, PSMB2, EARS2, EIF3D, ANKRD28, IFT56, COPE, STT3A, PSME3, COG4, IPO7, ZNG1B, TANGO6, MON2, XPO7, PSMC1, RPL13A, PPP2CB, NUP188, TMEM161A, HNRNPF, UXT, MAPKAP1, GALK1, DNAJC11, RPSA, UFL1, ACLY, PEX10, MZT2A, TM9SF3, TMEM263, RAB3C, TMEM33, RPL26L1, EMD, RADX, PFKM, H2BC5, XPOT, EXOC7, GFPT1, SLC5A6, SSR1, PEX1, RUFY2, ATP1A2, UBE3D, TRMT1, H2BC26, TUBGCP2, H2BC21, HLA-B, EIF3F, CCT5, BRCA2, ZMYM1, DCAKD, RPL26, TMEM164, USP9X, NDUFA11, MICOS13, RHOT1, H2BC12L, KRT75, PRKDC, H2AJ, CCT7, MOCS3, FLII, APBA2, PPP1CC, LRPPRC, GRAMD4, SPC25, HELLS, RDH10, IQSEC2, VPS51, SACK1H, KPNB1, DARS2, SLC25A3, SLC25A1, ABR, HDX, QSOX2, XRCC3, PHB2, LAS1L, ATG2B, TUFM, SLC35E1, EXOC4, NUCLEOLIN, CDIPT, PCBP1, DMD, CTPS1, PPP3CA, SAMM50, EMC1, PYCR3, FHL1, RPL7A, AMBRA1, ARF4, CDKAL1, COX15, CANX, SMARCAD1, IARS1, SEC61A1, CSNK1E, TRIM32, TBC1D9B, WWC2, PANK4, DIPK2A, CCDC22, EIF2B4, PPP6R2, SGSM3, NR2F1, KNTC1, PIK3R2, HAUS6, TNPO1, PRPF8, SLC3A2, SKIC3, RAN, HDAC1, PFKP, EFTUD2, NCAPG, TBL3, RFC5, TTC19, VPS8, UQCRQ, SLC27A1, IPO11, CCT3, SERPINH1, MBOAT2, DCP1A, TMEM177, DYNLRB1, NPEPPS, PDZRN3, EXT2, H2BC4, POLD1, USP30, SKIC2, RRN3, WDR62, GRIK4, HSPH1, RICTOR, EIF2S3B, PRORP, ACSL4, COPB1, IPO9, KNL1, IPO8, PRXL2A, ANGEL1, SEL1L, VPS18, XPO6, HAUS5, SLC25A13, SCFD1, HSD17B10, FANCI, DICER1, COQ8A, XPO5, ABCE1, SFXN2, RUVBL2, HK1, ILK, RPL17, SALL2, DSG2, ATAD3A, HARS2, SACK1D, DHRS7B, UTP6, KRT7, LBR, WDFY3, TEDC1, VWA8, MLLT11, PIK3C2A, RPS20, STAT1, FANCA, TRIP13, ITPRIPL1, CDC7, MAGED1, NUP214, SURF4, TFRC, FASTKD1, ARMC6, PPP2R2A, PDLIM7, CCT4, MRPL37, ATP7B, HTT, POLR2L, GCAT, HBA1, ABCF2, FANCB, TRO, HFE, HARS1, PTPMT1, SEC22B, IDH3G, RPS17, TUBG1, RAB3D, NOC2L, ATP5ME, TRAPPC5, HSD17B11, RAB1A, SCD, MID1, MED16, MTHFD1, TARS1, ABCC1, ZNG1F, FBL, LPCAT1, NDUFS2, EIF4A2, RBM22, CPSF3, PSMC5, PPP3CB, PDCD6, HACD3, GBF1, MCU, STK11IP, YWHAE, SMC1A, FAT1, SERAC1, BRAF, DDX20, CNOT1, COMMD2, TP73, POLR2B, XPO1, NCDN, ATP5PF, NR2F2, CDK5, GLUD1, AGK, TARS2, KDELR1, DMAC2, H2AC12, SLFN13, UNC45A, DHCR7, TIMM23B, POLR1B, FAF2, RPLP0, ATP2A2, H2AC7, MTOR, POTEI, RAB13, H2AC18, ATP5PD, MCM4, GTF2H2C, FAM167A, NDUFS1, ICMT, OS9, MCM3, RPS27, MAD2L1, PSMD3, ZBTB35, TTI1, COPB2, DMXL1, IPO13, DCAF1, SLC25A17, NAP1L4, RAB3B, MTR, FARSA, DDX3Y, BAG2, GAPDH, SUCLA2, DNAJA3, RAB8B, AURKB, IRAK1, LTN1, ZNG1E, ESYT2, RPS26, FAU, H2AC20, KDELR3, ARFGEF1, DSP, PI4KA, L2HGDH, POLDIP2, NCAPG2, PTPN13, RUFY1, ZNF143, PPIA, CPSF1, ACAD9, KRT72, KRT74, PABPC3, MPDU1, TTK, HACL2, RPS6, ARF1, IRS4, RCN1, AFG2B, IGF2R, TIMM17B, WDR41, HAX1, DYNC2H1, GCDH, BORA, H2AC14, MED23, HLA-C, PSMB3, RPL32, PHGDH, SNRNP200, RNF213, COPG2, SFXN1, DES, PPP6C, GART, PAF1, CCDC47, MTFR1L, DERL1, ATP4A, PRKACG, SLC25A26, PSMA7, LDHB, DCP1B, HK2, H2BC12, POLE, IGBP1, IDH2, H2AC11, PRKACB, DHCR24, CDK3, CDC42BPA, COMMD4, SKP2, UBB, IPO4, AAR2, HAUS8, STK4, WDR6, VDAC1, POLA1, LRBA, KRT18, SLC1A5, RAB8A, EEF1G, HOOK2, ZNHIT2, RER1, TUBGCP6, MGST3, ERCC2, YME1L1, SRPRB, MAGED2, SNTB2, GUSB, RPN1, EXOC2, MGAT2, METTL13, ECD, NSF, BUB1, PIP4P1, BRAT1, CIP2A, CDK9, PSMD6, FKBP8, NCSTN, VMP1, GCN1, KRT71, TNPO2, ARF5, FASTKD4, VPS16, UQCRH, HDAC3, ZC3H18, SLC25A12, ERBB2, TRAPPC1, SPTLC2, ATXN10, NEK6, SSR4, CIAO2B, RPTOR, FASTKD2, RPS10, ACSL3, ATP2A3, PEX5, HLA-A, RPAP1, ATP5F1B, FANCD2, RIOK3, YBEY, UBC, CLPTM1L, ACTR2, PFAS, CDK4, COQ8B, CAD, NLRX1, CSE1L, HSPA2, PHB1, CISD1, CDC45, DSN1, CYFIP2, RACK1, RPS7, LGALS3BP, DARS1, IMMT, GNAS, SDHA, HSD17B12, RANBP2, RAB10, NSL1, SPTLC1, RCN2, AKAP10, VPS52, PTOV1, NUP133, SMC3, FADS2, ATP5PO, PYGL, RPS13, VIM, SLC25A21, SLC25A11, SLC35B2, RPL12, LMNB1, ATP5F1A, ATP5MF, CCNB2, AASS, CHAMP1, STX18, DDX11, AUP1, CHPF2, PRKACA, YIF1A, PREB, SEC61A2, PPP2CA

Column: pnas.2426917122.sd02.xlsx-SI_Dataset_2-Unnamed_2
Genes (2243): AATF, MYBBP1A, RBM34, AFAP1, ECH1, TCEA2, URI1, RPE, CEP131, SRPRA, DTD1, TP53BP1, SRSF10, SART1, PSPC1, DDX10, CTR9, ACOT2, KPNB1, MRPS9, DARS1, PSMB7, ELAVL4, IRGQ, SRRT, DDX23, PRPF40A, IARS1, RRP8, XPC, ARID1B, ROCK1, RIN1, PDHA2, DPP7, MVB12A, CAV1, CNN3, RPA2, BAZ2A, ADSS2, ARHGDIA, SNRNP70, UHRF1, DNAJB11, SIN3A, TUBB3, MAT2B, POLR2A, SMU1, GSTP1, ARAP1, LETM1, MAP3K1, NUP88, USP48, LEMD2, GUK1, DCK, MLF2, MRPL11, CBX3, EIF2B4, POLDIP2, IQSEC1, RALBP1, SRP14, H1-3, HSP90AA1, HADHA, PHOX2A, STOML2, UBR5, UBA2, ACTL6A, FSD1, ABLIM1, GSK3A, ANP32E, EPB41L1, SLC25A3, TCF4, LRWD1, CPSF7, RRP12, MYOF, PPP1R7, H1-0, CHMP4B, PPIAL4D, STRN4, NCLN, CALU, RPRD1B, SYAP1, DTYMK, EIF3L, GTF2F2, DDX21, MAPK3, PRKAA2, RANBP2, SYNPO2, AIFM1, PBRM1, GRSF1, PRRC1, NCOA5, GOLIM4, GATAD2B, SEPTIN8, TOMM40, HNRNPH2, MSH2, USP9X, UTP3, BCKDHA, GFM1, SLIRP, GAB2, RASA4, FLNC, SRSF3, STK32C, MYLK, ANXA3, PARD3, S100A6, ATP5F1A, ATP5IF1, RAB3GAP1, CAD, ARHGEF12, HSPE1, SEC63, UBXN7, MYO9B, GIPC1, UBAC1, KIF1A, PFDN2, SLK, CUL4B, GTF3C1, PRPSAP1, KNOP1, ZMYM4, PLCG1, SET, VGF, COPS3, RPS19, H2AZ2, MME, VTA1, EHD2, LPIN1, DDX39B, SF3B2, PRKRA, NEFL, SQSTM1, AARS1, TCOF1, RHOC, AKR1A1, RPS26, DDX41, PYGB, RAB5C, DES, PPP1R12C, LRP1, HMGB1, PTK2, ELAVL3, BSG, NXF1, PLPBP, DDOST, NUDT21, UBL7, TPD52L2, DDT, SMARCE1, CDK1, H2AC25, CCDC102A, SLC4A1AP, DCP1A, PCBP2, NUP155, SNW1, WRNIP1, NCBP3, GBE1, HINT1, EIF3A, ACTA1, CNPY2, ESD, CAMK2D, CFL1, PPP1R18, VIPAS39, KLC4, LSM12, ITPRID2, GIGYF1, PTK7, YAP1, NEDD8, MAP3K2, TXNL1, ARPC1B, H2AZ1, HSPA1B, RPL12, RPP25, RBM4, PGRMC1, HAUS6, SFSWAP, CPNE1, WAPL, NUP93, TSN, TERF2, IDH2, S100A11, PFKM, TRIM2, SKIC2, CYC1, RING1, HTRA2, GPSM1, EIF2A, CEBPZ, DNM2, BCLAF1, NUMA1, DNAJC7, STK4, USP8, ADD2, SNX3, TP53BP2, TBX2, MYEF2, HNRNPK, PPIAL4A, LIG3, NQO1, PGM3, ACIN1, ZNG1B, PLEKHA5, COTL1, ZRANB2, POGLUT3, ZNF24, SNRPB, BOD1, THOP1, RAVER1, SPTLC1, TBL2, MICAL3, TFRC, SLC12A2, CTTNBP2NL, RGPD4, TES, KRI1, BABAM1, HSP90B1, PGM1, NCAPD2, DR1, DVL2, LMNB2, NAV1, ANP32A, NKIRAS2, EML4, GSE1, DDX3X, NEMF, PPIA, PGAM5, RPL22, PPP2R1A, HDLBP, ADD3, PKD2, FASN, SHC1, ESS2, ATP2B4, TTC9B, ADD1, EP400, ACAA2, KRR1, LUZP1, NUDT5, TARDBP, NONO, RSF1, MBD1, PAXX, RNPS1, DIDO1, NELFE, NUBP2, DHX15, PTBP1, SREK1, SNX18, P4HB, HSPA5, ARHGEF2, SNRPD2, EIF4EBP1, CTSB, YRDC, DYNC1I2, RBMX, CACYBP, KDM1A, PIMREG, FAHD1, NRF1, OAT, RPL18A, CCDC88A, PRKAR2B, OXSR1, CDC37, SMG1, ABI2, MACROH2A2, EDC4, UBE2V1, CEP43, FH, CCP110, UBE2I, LMAN1, MPHOSPH10, TUBB, ASAP1, SAP30BP, ZFR, PPP1R10, ACACA, TRIOBP, HPRT1, PARN, PLEC, ACTN4, GOT1, PFN1, KIF3A, CHMP1A, CACNA2D1, SMAD9, MTDH, BOLA2-SMG1P6, SRPK2, ATXN2, NIBAN2, CYB5R3, RPS27A, NCAM1, DDX3Y, EHD1, LRCH4, PHF10, U2AF2, SH3BGRL, SH3BP5L, CIT, ANXA1, MSANTD2, PHGDH, ACTB, MARS1, ROCK2, MTPN, TERF2IP, PAFAH1B2, HMGN2, RPL31, ACO2, SH3BGRL3, TBC1D4, XPO1, RRM2, SNRPA1, ARID1A, SERPINB6, ZC3H4, SMARCA5, RPS6KB1, P4HA2, AHCYL2, C1orf52, RBM5, CPSF6, SH3BP4, EPS15L1, OTUD7B, RBM14, DBI, GNB1, NUP98, ILKAP, BIN1, PDCD6IP, DCTPP1, SERF2, LBR, SRSF12, BCAR3, ATP5F1C, NOLC1, CDC42EP3, RPL32, EIF4A1, HNRNPR, KIF26B, NENF, ZFYVE19, JUND, ZNF207, PPA1, RAB7A, CALR, ARHGAP36, PRPF3, SDHA, PABPC5, CHMP3, PPIAL4G, GAL, RHOT2, NOC2L, EHMT2, PRRC2C, DPP3, EIF3I, TKT, MIA3, IGF2R, MAX, PDLIM7, PGAM4, PDHA1, CANX, EP300, NDUFA5, ZC3HC1, KIF5B, HMGA2, HARS1, HNRNPL, YWHAQ, SSRP1, MACF1, H2AC20, ARHGEF17, WDR82, GTF2F1, PPAN-P2RY11, NSF, SNX9, SRSF9, SLC25A5, BTF3L4, GLCCI1, FOXK2, CAMK4, CCT5, SH3BP1, LSM6, MYDGF, SDAD1, ETHE1, DLAT, ARSB, DPF2, PGK2, AK2, CHD5, BICD2, IMPDH2, APMAP, ZNG1A, WBP2, SMC3, FLNB, NIBAN1, OSBP, TSNAX, HADH, SNRPF, EIF2S2, CTNNA1, ESYT2, KIAA1191, STX16, NEK9, TPM4, COL18A1, MICAL1, NHERF2, ANK2, PRPF8, CLNS1A, RPL28, SEC24C, RPS15A, GIGYF2, BAG2, CUX1, PPP2R1B, KPNA2, DPYSL4, EZR, EIF3K, EIF3B, ATP6V1B2, NEDD4L, SRSF4, SEC31A, ATP5PO, NOPCHAP1, KIAA1143, PSMA3, NHLRC2, CNP, TMSB4X, AK3, RAB11B, NCSTN, PSAP, GLOD4, MZT2A, GARS1, TAF15, GEMIN8, ETFA, CTBP2, GTPBP1, TMPO, RTF1, TXNDC9, TIMELESS, NOVA2, PFN2, RPN1, EEF2, ARPC5L, CWC15, ILK, RASA4B, ATP1A3, NDUFS1, RPLP1, GNAS, HYOU1, PUM1, ABCF2, USO1, UBA6, RBM15B, SEPHS1, TOP2B, PRRC2B, RB1, CCT2, DYNLRB2, PEDS1-UBE2V1, HNRNPU, HNRNPUL1, CASK, HNRNPD, PSMB5, RBBP6, CCAR1, GRWD1, SNX2, BTF3, GNL3, MRPL38, LAMC1, AGAP3, DHX9, RGPD8, DUSP3, HSPA9, BCAR1, TRA2B, ANXA4, RRP1B, NME2, RBM12, TOM1L2, RPL24, RAB1B, DDX5, CHCHD3, TPX2, CCDC86, COX5B, WDR26, NUB1, MRPL28, COX5A, DDX42, PSAT1, NARS1, MRTO4, CLIP1, RPS27, RCC1, XRN2, LSM8, NIPSNAP1, NUP153, RANBP3, PPM1F, NIF3L1, NSUN2, UBE4B, PPIAL4C, EDIL3, SCG2, PSMD8, KRAS, ACTR1A, BOD1L1, ARSA, HIRIP3, CMPK1, TAB1, MSN, DBNL, NAA10, CBFB, WDR13, SEPTIN10, CHAMP1, HNRNPH3, CDC42BPB, NEK7, RNF20, RAB11FIP1, PFDN1, LIMD1, SLAIN2, BAZ1B, NAP1L4, APEH, PDIA4, PLS3, RTCB, RPL34, COX6B1, PPIAL4H, KDM3B, CAPN2, ASH2L, NOM1, PLCB3, PSMC4, TANC1, DNAJA2, SACS, ZC3H14, TONSL, KGD4, ZC3HAV1, IMMT, ACADVL, WNK1, ATP5F1D, STK24, TOMM70, ACOT1, ELAC2, DEK, CSDE1, CHAF1B, PMS2, ELOA, EDC3, EIF4B, DENR, CRTC2, DDI2, TRRAP, COPG1, SAP18, WIZ, PSMD4, POGZ, SARNP, PHPT1, MRPL15, SART3, ZC3H11A, NRBP1, NFIB, MAP3K7, GNL1, PRR12, COL5A1, H1-2, ADAR, BPNT1, FMN2, NUCB1, SEPTIN6, PPIE, GIT2, CAMKK2, TLK1, CLIC1, PAK4, FAM114A1, TOP1, HNRNPF, WDR1, DPYSL3, MYL9, SUB1, GLO1, EIF2S3, PDAP1, VPS36, PLEKHA6, CCDC137, PKN2, SRI, NOTCH2, KIF2A, LARP4B, RAD23A, EIF5A, CSNK2A3, YWHAE, PHF14, CHGB, DHX8, FKBP15, DCTN1, EIF2S3B, HACD3, ZNF638, EIF4A3, DOCK6, DYNC1H1, CDK11A, RAD18, RGPD2, PCBP1, SMTN, DARS2, DOCK7, PSMD2, CAMSAP2, HDAC7, MRPL12, RPL17-C18orf32, SAMD1, ATIC, RPS4X, PACSIN2, MORC2, ALDOC, ATAD3C, FTSJ3, MAP1A, CAPZB, CNPY3, RAC3, HSPA2, PRDX5, RPL37A, EIF3C, NOP53, NIPBL, ALKBH5, GLUD1, SH3PXD2B, BRD4, DNAJC2, RRP15, LSM14A, ISOC2, AMFR, ARPC2, SCML2, PDIA3, LLGL1, PHRF1, YBX1, NSL1, HSPA4, SMC2, NSFL1C, FKBP4, LRRFIP1, PA2G4, SEC23IP, HABP4, BMS1, PCMT1, RIPK1, TAOK1, TMOD3, NDUFS7, HNRNPUL2, RPS12, MRPL39, PURB, RFC1, SAP130, ETFB, DOCK11, PPME1, GPKOW, HNRNPDL, NSUN5, C1QBP, TRA2A, ARPC3, PPFIBP1, TRMT112, PLCD1, NPM1, KPNA3, RUVBL1, XRCC6, CBR1, FAM120A, YWHAB, WARS1, G6PD, HNRNPH1, MARCKS, RPL7, PSMC1, UBE2N, KMT2A, PRKAR2A, TRAP1, PLBD2, RPL14, CAPRIN1, TTN, CNOT4, ATP5ME, UBE2M, PIN4, SETD1A, TXNDC17, SF1, PRPF31, DNASE2, PSMB1, P4HA1, RPL30, DNAJC9, USP11, API5, CDC42BPA, NUP188, SPAST, SUPT5H, OCIAD1, CKAP4, TPI1, ZNF512, RAC1, FAM50A, RFC4, SNRNP200, PEPD, HUWE1, GTF2E2, GDI1, TUBB4A, RANBP1, EIF3D, NCKIPSD, BCAP31, ACP1, ACAT2, RHOA, DNM1L, WIPF1, UTP14A, RBM39, SUPT16H, NSMCE3, HNRNPA3, NIFK, ZC2HC1A, HRAS, RPRD2, UBE2L3, MTFR1L, GFPT1, RPS4Y2, RNASEH2C, CCT3, LIMCH1, RTRAF, PSMA8, RDH14, PDIA6, TOMM22, RANGAP1, FXR2, PLRG1, ASAH1, ZNF326, MRPL53, RACGAP1, PSMD7, CCDC97, ACTR2, IRF2BPL, USP14, DOCK5, MNAT1, CHD8, SUZ12, PSMA1, ATXN2L, PBK, CIAPIN1, CRYBG1, PDHB, SRSF1, MAP6, DDX19B, THY1, SH3GL1, MVP, STIM1, NIT2, CRK, BRD3, ACAT1, PKM, ARHGAP35, WDR77, MESD, AAK1, BAD, TSEN34, KRT1, DDAH2, RETREG3, RAD21, MSH6, BUD23, PSMC5, MCM5, PRCC, CDC42, IK, CSNK2B, RTL1, STX4, CHD4, EHBP1L1, RGPD1, C11orf96, SEPTIN7, CALD1, NUP133, PSMA4, ECPAS, ANXA11, RRAS2, LDHB, LARP7, PUM2, KBTBD11, SND1, DCX, TPM1, EIF4E, FNBP4, DNAJC8, HMBS, RPS3A, PRR36, HMGA1, LIN7C, MRC2, ALDH7A1, NHERF1, NCAPH, AKT1S1, NCAPG, PHIP, MYL6B, TMX2, EEF1B2, EDF1, CBX1, WASF2, MRPL24, GAK, DDB1, EXOC1, NOL4L, MTCL3, GIT1, PTMS, HDHD2, HELLS, NDEL1, STRAP, RELCH, PDLIM4, SH3GL2, COPS8, SYN1, STRIP1, SGSH, TCP1, TRIM28, MEX3A, H3-7, SSBP1, PAFAH1B3, WASL, CCT6B, CSNK1D, ARHGAP1, LAMTOR1, SUMO3, NDUFB10, COX6C, STAU1, CSTB, ARPC4-TTLL3, UGP2, JPT1, TPBG, LAP3, PABPC1, BAG3, SGTA, SZRD1, ESF1, EIF1AX, ARFGAP2, INPPL1, PPIH, ANXA2, PIKFYVE, PXN, VAT1L, OGDH, NNT, BAZ1A, CTHRC1, RPL37, VIM, ZNF830, SF3A2, DDX17, REPS1, AP3B1, MLLT11, SPAG9, TXNRD1, COPB2, GOLGA2, EMD, NELFA, IQGAP1, CNDP2, KHDRBS2, RBM33, ATP5MG, POFUT1, COPS4, USP39, PHC2, AAAS, HNRNPA2B1, CPSF2, COPA, POLE3, CDV3, HSPA8, MCM4, GSPT2, MCM6, CAMK2A, ISCA2, TUBA1A, SYMPK, CBR3, SAFB2, LARP1, ETV6, NACA, WAC, DLD, ITPA, GRHPR, NME1, TARS1, BCR, PDS5A, MTRES1, GPI, FAM171A2, SMC1A, RPLP2, GSPT1, BORCS6, LYPLA2, PSMB3, ZC3H11B, RPL13, RAB11A, FDXR, RPS29, ATXN10, MACROH2A1, ARVCF, GDI2, PHB1, BZW2, TCEAL5, GNS, CTTN, RPS7, CHD7, PRDX4, USP15, VPS4A, CBX8, FARSB, PPHLN1, EIF6, FILIP1L, GPRIN1, H1-10, ESYT1, MAGED2, TSG101, CAPZA1, PURA, SPIRE1, WBP11, ATAD3A, FOXK1, SON, DNPH1, DDX20, TBCB, RPL6, ANXA6, STAT1, UROD, DKC1, NUP107, RAP1B, LSM3, PCYT1A, PSMA6, SCAMP3, RGPD3, DAXX, RPSA, EIF4G1, AIMP1, WASHC1, ANXA7, WDR55, GOT2, THYN1, MRPL27, CHD3, CLTCL1, CHERP, RPRD1A, SDF4, EIF4EBP2, PPP5C, GRB2, SLC25A6, DAB2IP, ELAVL1, DNAJB6, TBC1D5, RPL3L, RPS13, OLA1, PSMA5, EIF5, THOC2, TAGLN2, ARPP19, ZNF148, MCCC2, SMARCA4, LGALS3, WASHC2A, MACROD1, CHLSN, NOP2, HNRNPC, CDKN2AIP, VCL, DCLK2, RPL19, NELFB, ARHGEF1, PTMA, LPP, SUPT6H, SRRM1, HNRNPAB, PYCR1, PRKAA1, GTF3C2, RPS11, PPP1R8, PITPNB, TGFB1I1, VPS13C, UBR4, SUMO2, PHF3, KHSRP, BAIAP2, DMAP1, CTSD, FYTTD1, CENPC, RAD23B, TXN, PHF23, ATAD2, WTAP, WDR70, HP1BP3, BOP1, UBXN1, SYNCRIP, ALDH18A1, ANKRD17, RUFY1, YWHAZ, UFD1, RPS6KA1, NANS, RIF1, EIF3F, DUT, DNAJB1, TJAP1, TOR1AIP1, FRMD6, SRSF5, RPL27A, ZC3H18, VGLL4, PPT1, DCTN2, DYNC1LI1, PAK1, PABPC1L, NFATC2IP, LMNA, PATL1, RPS17, UPF1, GSTO1, AKT3, CWC22, BPTF, CHMP2A, HMGB3, POLB, FIP1L1, RPS6KA3, ERBIN, TLN2, CRKL, CCT7, FKBP2, PI4K2A, DDX27, PPP2CA, EIF3CL, KPNA6, TALDO1, FLNA, MCM7, TTLL12, RNPEP, COL3A1, NUMB, CSTF3, NDRG3, POLR1G, COIL, DBH, CD2AP, SMCHD1, KIDINS220, TMOD1, EIF5A2, MRPL55, HDAC1, HCFC1, CCT4, PMVK, RPL35, XPNPEP1, MTAP, EXOSC5, PDS5B, PTGES3, HNRNPA0, PES1, PRDX1, ITGA1, PFDN6, CAMSAP1, CDKN1A, RBM3, NSDHL, MYL12A, PSMB4, CEP41, LSM2, ATP6V1H, MYL12B, NAB2, PRKDC, FKBP9, VARS1, GLUD2, HSP90AB1, RPL27, MARCKSL1, KIF21A, RPL21, LSM1, RRP9, CAVIN3, PGD, TLK2, MRE11, ARPC4, RBM25, GANAB, BYSL, PHAX, NUP43, RBM12B, EIF4ENIF1, HLTF, RABEP1, CIRBP, AGFG1, ITGAV, THUMPD1, CDC5L, CCDC12, CLINT1, ITGB5, TTC1, ANXA5, SLC25A13, MYL6, SH3PXD2A, SURF6, TAGLN3, ATP6V1E1, SF3B3, UBE2Q1, HGS, MAD1L1, INF2, PBDC1, CYCS, EIF3G, OTUB1, RPS20, PEA15, DCLK1, PCBD1, BUB3, CCT6A, CTNNB1, NUTF2, NUP214, RAI14, NUP35, PAPSS1, CAVIN1, FABP5, EPRS1, SCCPDH, UBQLN4, RBFOX3, PALM2AKAP2, HNRNPLL, VDAC1, LARS1, CLTA, ADRM1, RIC8A, SNIP1, NCOR1, PDCD4, HADHB, RBM22, EEF1A1, RBM15, RBM17, CDK5, PSMC2, MLH1, TRIO, NOP14, ORC2, ILF2, PRKCA, IRS2, MAPRE1, ATAD1, RPL38, ADSL, PHACTR4, LUC7L, SPATS2, CEP170, ARHGEF7, LIMD2, LASP1, BRK1, PPFIA3, CDK2, LUC7L2, SLU7, FBN2, NASP, LSM14B, UQCRC2, DPYSL5, CTPS1, JPT2, PEX19, CHTOP, CHD1, CRYZ, MYO18A, SUMF2, BCAS3, LIMA1, AKAP13, NAXE, HMGN1, PRKAR1A, PCNP, SAMHD1, PRPSAP2, SNX27, NUMBL, IFT140, RTN4, MAP1B, PNKP, UBA1, RUVBL2, NUCLEOLIN, CRTC3, TBCA, DNAJC17, SEPTIN5, PHLDB2, CENPV, CSTF2, HNRNPA1L2, REXO2, CCDC124, FNBP1L, TPP1, ANKHD1, STMN1, RBM8A, ELOB, ACLY, PARVA, SSB, NPEPPS, PACS1, EML3, ALDOA, ANP32B, MDC1, RABL6, DDX50, RPS2, MAP7D1, UCHL1, NDUFA6, SHMT2, RNH1, SRP9, SPTBN1, AHCTF1, RBM26, PSMD11, PCDH10, PRDX6, HTATSF1, KANK2, RBM4B, BID, MTA2, TCEA1, PPP1R11, TOM1L1, RAMAC, TUBB6, OGFR, ALDH2, SMARCC2, PCYT1B, RBP1, GYS1, SNTB2, RCOR3, PRPF19, KIF4A, POLA1, PLOD3, CDC42EP4, UBE2NL, PDGFRB, KIF13B, TRIR, PRP4K, HSD17B10, GPALPP1, ERH, ITSN1, HSPB1, ILF3, PPAT, ACP2, PPP6R1, RIMS3, DDX47, CTDP1, MEIS2, MCM2, XRCC4, HEXB, TNIK, ETF1, RABGAP1, ARCN1, SNRPD1, AK4, PSME3, CSNK2A1, PSMA7, DDX19A, EIF4G3, GMPS, SRSF7, LGALS1, TCEAL3, POLR1A, CARHSP1, PGLS, ERC1, HNRNPA1, NUFIP2, RARS1, RPS24, SLC25A24, IGF2BP3, FKBP1A, RPL10L, FXR1, ITGA6, EIF5AL1, GSS, MRPL44, SEPTIN9, MRPS28, MCM3, AP2M1, BLVRB, PDLIM5, MAPK8IP3, RNASET2, CAST, NPM3, NAA15, EIF2S1, FLOT1, EIF4H, TUSC2, PSIP1, PPFIA1, MRPL45, PPIP5K2, EEF1G, DOCK1, NMT1, PHB2, PPM1G, CNOT3, DHX30, GSR, PRKCSH, CETN2, GPS1, MPDZ, EPN1, MDH1, SAE1, TRIP10, PACSIN3, RPS21, FEN1, COPE, RAN, SRSF2, ERP29, TNRC6C, DIS3L2, RPL26, RPS14, MEF2D, TPM3, TUBB4B, RBFOX1, TXLNA, SOD1, ZC3H13, HNRNPM, WRAP53, GNB2, SETDB1, CBS, CPD, PFAS, CAP1, TSSC4, KCTD15, PRRX1, BRD9, AP3D1, PRPF4, ARL3, CRMP1, RAB6A, COMT, PAICS, POLR2E, DDX24, HDGFL2, KLC2, ARPC5, USP10, ERLIN2, CORO1C, EXOSC4, BAG6, POFUT2, CD2BP2, GAPVD1, STUB1, PSMF1, CRIP2, HIP1, ZMYM2, ACTN1, CFDP1, NOL8, PFKFB2, ACTR3, C9orf78, ATP1A1, SCRN1, CAPNS1, AIMP2, PI4KB, UGDH, PYCR2, NUP205, GALNT2, RPL3, ENO1, PUS7, AHNAK, ITGA3, PCNA, RPA1, RNASEH2A, SKP1, KTN1, LIG1, ADGRL2, SNRPG, PSMD3, AHCY, ARHGEF11, MRPL41, LRPPRC, ATP2A2, EPB41, IFI16, YWHAH, KHDRBS1, EEF1A2, SEPTIN2, XRCC5, ASPH, SPTAN1, VCP, RPL13A, GATAD2A, RPH3A, DAZAP1, CFAP410, LDHA, RPL10A, SNRPD3, CSRP1, TGM2, NOC3L, CDR2L, RPL4, LRPAP1, PKN1, CCAR2, ATG3, HDGF, PDLIM1, ALDH4A1, GOLGB1, THOC1, CKB, NAP1L1, RPS23, GLB1, RPL26L1, TJP1, HMGN4, UBAP2L, ZCCHC8, B3GAT3, ACOT7, HSPH1, SNX4, GTF2I, TXNDC5, CGGBP1, EEF1D, DNM1, MAP7, CFL2, PSMC6, RAB35, RALY, EXOC4, ISL1, AP2B1, LARP4, PARK7, COX4I1, U2SURP, RPS28, PPIAL4F, IWS1, PPP2R5D, TUBA4A, C1orf198, RAPGEF2, RPL23A, CERT1, CDH2, IDH1, UBE2D3, BLVRA, SVIL, PIN1, MAP2, ATP6V1B1, SMS, DNAJA1, SERPINH1, PRPS1, GART, PSMC3, PRPF6, SMARCAD1, CLIP2, PLD3, CLASP1, WIPF2, MRPL14, SFPQ, DNMT1, PGAM2, IDH3B, MDH2, NES, STXBP1, DLGAP4, THRAP3, CTNND1, FKBP10, PPP1R9A, AP2A1, TNS1, SUMO1, GAA, BZW1, TBC1D15, UQCRC1, EHD4, ENAH, STRBP, ZMYND8, EGFR, VRK1, KIF5C, HMBOX1, ACADM, LTV1, RPS16, ARAP3, IARS2, SORD, TCEAL6, AK1, PLOD1, GPHN, SMC4, PLEKHG2, CRACD, SNX6, GSN, TCF3, MBD3, LMNB1, TCERG1, TOM1, CNOT12, LMO7, MTA1, DDX46, GDAP1, WDR33, UTP18, BRF1, UNK, NAA11, NOL4, CTNNBL1, TJP2, VDAC2, PAK3, IGF2BP2, PTRH2, LAMTOR2, SERBP1, SH2B1, MKI67, SF3A1, MPHOSPH8, UFC1, PARP1, MYH10, RPS27L, RPL36, BACC1, PLIN3, SETSIP, VCPIP1, MFF, DAP, SRPK1, IMPA1, SFXN3, AKAP17A, ECHS1, LRRC58, RPL29, HMGCS1, RPS10, FBL, DLST, FKBP8, PPIB, DHPS, POLR2M, NOB1, PRDX3, STK39, SNX15, G3BP2, RSL1D1, ARHGEF40, POLR1C, UNC45A, CALM1, LRRC47, CBX5, RPL8, AHNAK2, PODXL, PPM1A, IVD, PPP1R13L, RPS6, SF3A3, TRIP12, RPS18, ARHGDIB, PABPC4, TUFM, HMGB2, STRN, ACTC1, EIF4G2, SAFB, RPL18, UBQLN1, ABCF1, CCT8, USP5, SUDS3, HDGFL3, KCTD12, PLPPR4, TAGLN, MRPL43, RPL7A, MAT2A, NOSIP, RPS15, CLPP, MYH9, LYSMD2, ASAP2, PSME1, MAP2K2, FKBP1C, TCF12, PPP1R12A, OSBPL3, DHX57, PPP1R14B, MARK2, RCC2, PFKP, SYNPO, GPN1, ATP5PD, RBM6, SRSF6, ALDH9A1, MTHFD1L, CNN2, AMPD2, AIDA, G3BP1, PUF60, LONP1, MEPCE, ARGLU1, RPL5, CLIC4, HSPD1, PDCD11, RACK1, POLDIP3, FUS, PGAM1, S100A10, SRSF11, PML, CHGA, RPS3, NME4, ATP6V1A, ATAT1, GLS, WDR37, PTPN14, GTPBP4, PAPOLA, GAMT, APEX1, RPS8, PPAN, MAP4K4, SENP3, IRF2BP1, SLBP, AKAP12, MAP4, CD44, SMARCC1, DDX1, TPP2, EIF5B, BUD13, REEP2, TEX2, KIAA1217, PROX1, RPL15, PSMB6, MZT2B, PSMA2, SUGP2, DUS3L, RBM10, PRCP, SCAF1, UGGT1, IAH1, LRRC59, SRRM2, RPS5, PAF1, MIF, EFHD2, PGRMC2, PTPN23, SEPTIN11, NEFM, RPL17, ALCAM, CXXC1, CASKIN2, DSTN, RFTN1, DDX18, SH3GLB1, RBFOX2, DYNC1LI2, MPRIP, KIFC1, DHX16, INTS1, TRIM24, SDE2, KLC1, PRRX2, HINT2, AFG2B, SNX1, NSRP1, NUDC, ZYX, SNRPE, FUBP3, SORBS3, TSC2, DAPK3, ST13, GNA13, ADH5, KRT18, PCK2, STIP1, LUC7L3, DDX51, IPO4, OXCT1, EFTUD2, HK1, TPT1, GCH1, PRDX2, TMX1, PIK3R2, ATG16L1, PABPN1, RPS25, PEBP1, QARS1, PALM, UBE2O, APPL1, DBN1, PDZRN3, ITGB1, FSCN1, SH3GLB2, ARFIP1, TNS3, PWP1, TLN1, CTBP1, ATP5F1B, ARHGAP17, APRT, PSME2, TFAP2B, YTHDC1, AKR1B1, YARS1, H1-5, PRPF38A, CORO1B, TOP2A, EHBP1, FTH1, MATR3, ABI1, PALLD, PAK2, KIAA1671, PHF6, PTPN12, MPST, NAA50, YWHAG, SRCAP, WDHD1, FUBP1, EIF2AK2, ADNP, PGK1, MCRIP1, DDX54, PSMD14, DFFA, MINK1, PHLDB1, PRRC2A, MAP1S, NOP16, CS, OPTN, PPIG, CTPS2, ELOC, SF3B1, TOMM34, UBTF, PPIL4, DYNLRB1, ARFGAP1, NUCKS1, NT5E, AKAP8, GOLGA4, RPL22L1, RPL35A, DDAH1, SNU13, DPYSL2, VASP, PDCD5, VTI1B, ENDOG, CUTA, DST, SUGP1, MTCL2, SNRPN, DIP2B, EIF1AY, RPS9, ANLN, ARHGAP18, TPR, IQGAP3, SARS1, GAPDH, PDXK, SCAF4, ZNF219, ERCC5, SHROOM3, TMED10, AKR7A2, HSD17B4, NACAD, ACAP2, NEXN, ENO2, SLTM, CCDC6, PSME3IP1, CLTC, DNTTIP2, VPS4B, TWF1, MAP2K6, NOP56, HDAC2, NSD2, INA, RAPH1, NFIC, MYO1C, MAK16, PDE12, RPLP0, KIF23, AFDN, RPAP3, MAPK1, NUSAP1, ALYREF, BANF1, AHSA1, RPL23, DLG1, MFAP1, PPP4R2, RPL11
